Paper: PMC4641440
Gene lists read by software from the paper's tables and supplementary files (Rummagene). Names were converted to human gene symbols, whatever the organism studied; row order is not kept.

Column: v1.xml-Table_1-Unnamed_0
Genes (26): CSK JAK2 ALK KIT PTK2 JAK3 TEC MERTK EGFR FGR FER FGFR2 DDR2 JAK1 TYK2 FGFR3 TNK2 IGF1R MET RET DDR1 FGFR4 KDR MUSK FGFR1 INSR
